Gene lists read by software from the paper's tables and supplementary files (Rummagene). Names were converted to human gene symbols, whatever the organism studied; row order is not kept.

Genes (16): TENM3, HOXA3, CSPG4, MYBPC1, CIRBP, RBL2, DMXL1, PABPC1, SF3B1, GAN, PRX, FHIP2A, CSGALNACT1, PLEC, CABS1, KIR2DL3
Column: fendo-12-616339.nxml--Gene
Caption: CIRBP, PRX, SF3B1, PABPC1, CABS1, TENM3, DMXL1, HOXA3, CSGALNACT, PLEC, RBL2, and KIR2DL3 ( **Table 1**)  16 possible gene mutations identified with whole genome sequencingFAM160B1MYBPC1CSPG4GANCIRBPPRXSF3B1CABS1TENM3DMXL1PABPC1HOXA3CSGALNACT1PLECRBL2KIR2DL3

Paper: PMC7996095
